Paper: PMC12820202
Source: Rummagene, which extracts columns of genes from supplementary tables. Genes are given as human symbols even where the study used another organism, and not in the table's order.

Column: 41467_2025_67329_MOESM4_ESM.xlsx-proteinGroups-Unnamed_3
Genes (36): S100A9 RPL10A AHCYL1 LLPH EPHX1 AR USP31 SNRPD2 MDC1 BPTF RAN CBX3 PCBP1 TRIM28 RPS12 NKAP HNRNPDL KHSRP PCNT HSP90B1 PRAM1 PPIL4 DPF2 TBC1D10C ZNF593 RPL6 RPS19BP1 TRA2B NUP153 RPL3 DNAH12 SMARCD2 FGG CLTC SNRPD1 NOP58

Column: 41467_2025_67329_MOESM8_ESM.xlsx-Fig_2C-Fig_2C_BART_analysis; 41467_2025_67329_MOESM8_ESM.xlsx-Fig_5K-Fig_5K_BART_analysis_of_common_peaks; 41467_2025_67329_MOESM8_ESM.xlsx-sFig_2B-sFig_2B_BART_analysis_fo_upregulated_gene_after_BPTF_KD
Genes (894): ZIM3 GATAD2B KLF3 ZNF189 ZNF84 KDM5A ZNF440 GLIS2 ZNF750 PTPN11 TLX1 GABPA NR2F1 TGIF2 GRHL1 EPAS1 PBX1 ZNF783 HDAC3 ZNF534 HNF4G MTA2 E2F2 CCND2 KLF13 INTS11 ZNF468 ZNF273 NFATC3 MRTFA RARG MRE11 FOXJ2 ZNF92 ZNF589 BRD4 ZNF580 MEIS1 FOXO1 PAF1 MBTD1 TCF7L1 DPF2 ZNF488 DPPA2 ID3 ZNF467 ZNF770 TCF4 GTF3C2 CEBPB AFF4 EHMT2 ARNT ZNF490 MED12 FOS APOBEC3B ZNF701 ZNF654 ZNF823 ZFP37 ZNF28 PHOX2B TCF21 ZNF140 HMGN1 FOXP1 FXR1 ZNF425 KLF10 BRD7 H2AZ1 ZNF292 CHD1 NFIL3 ZNF687 LMNB1 ZFAT SSRP1 CTNNB1 ZNF786 ZBTB16 NEUROG2 GTF2B STAT4 REPIN1 ZNF263 E2F4 GTF2E2 STAG1 IRF3 GATAD1 LYL1 BACC1 ZNF318 ZNF48 CREB3 YBX3 CBFB CDK7 PKNOX1 EPC1 ZNF445 ZNF485 BCOR PPARD ZNF282 NANOG L3MBTL2 TRRAP TAF1 ERCC6 MEF2C HINFP BTAF1 ZNF592 ZNF697 HEY1 ZSCAN2 TFAP2A STAT3 ELF2 RAC3 HJURP SPIN1 MBD1 KDM6B E2F8 SUMO2 TDRD3 MCM3 INSM2 SIN3A FOXP2 ZNF695 KMT2A ETS2 PHF2 ZNF808 E2F6 ZNF766 NR1H3 GRHL3 KAT5 ZNF207 KDM5B TOP1 ZNF101 ETS1 KMT2D HDAC1 ZNF778 DDX20 TP53 ZNF93 CHRM2 MAPK1 BRCA1 NFYB IRAK1 ZKSCAN5 HSF1 NFAT5 FOXA1 IRF5 ZNF8 LRWD1 KDM2B MLLT1 ZNF71 ERCC2 PRDM14 TSHZ1 ZNF384 ELK4 PRDM12 ZBTB7B MAFG EGR1 PBX2 SMN1 KDM6A KMT2B KLF12 TFDP1 FOSL2 NKX3-1 GATA2 MYB ZNF780A AHR TBX21 JUNB OTX2 SRCAP SP2 KDM3B CUX1 ZNF586 KLF4 SMC3 FOXK1 PIAS1 AEBP2 RARA KAT7 ATF2 ZNF141 PCGF2 ARNT2 ILK ZNF320 DDX21 ZMYND8 ZNF430 ZNF280A ZNF134 SRC AR FOXG1 TCF7 ZNF257 ZBTB11 KLF7 SETDB1 SREBF2 SIX4 SREBF1 ZNF682 ZNF671 ZNF438 U2AF1 HAND2 NR4A1 SMARCE1 HMGN3 DDX5 GTF2I PRDM2 ZBTB26 ZBTB42 INTS12 SRF MBOAT4 ZNF304 MYCN ZNF711 ZFX NPAT TRIM25 NFYA RYBP JUN CDK8 TRIM22 NFYC DPF1 CBX6 ZNF549 ZNF133 DCP1A SPDEF YAP1 GPS2 ZXDB BATF LIN9 PROX1 DIDO1 ZNF664 GTF3C5 SMARCA2 ZNF17 RELA ZNF343 ZFP57 SMAD1 ZNF605 KLF11 NR3C1 ASCL1 ZNF346 BRD3 UBE2I LEF1 INTS3 ZSCAN23 MAF SETD1A H3-3B SMARCA4 KDM3A TBL1XR1 CDK2 POLR2A NELFE CREB1 MYBL2 ZNF202 EBF3 CBX2 REL TP73 NFKB2 FOXM1 AFF1 ZBTB35 HIC1 NFKB1 ASH2L UBTF FEZF1 HIF1A RING1 DLX2 ZFP41 TSC22D4 RBP2 ERCC3 KLF9 CTBP1 CAVIN1 NEUROD1 PLRG1 NOTCH1 TP63 GLYR1 MED1 ZNF680 ZIC2 SGF29 IRF9 ZFP69B SKI ARID2 MRTFB NR0B1 SMARCC2 ZNF280D STAT5A ESRRA ZNF512 SCRT2 ZNF585A RBL2 ZNF574 NFATC1 NR5A2 ERG GMEB1 DROSHA RUVBL1 RBL1 L3MBTL4 CBX1 ZNF143 MYC JUND CDX2 ICE1 ZBED1 SMARCB1 BPTF SPIB SETX ZNF394 CEBPA WDHD1 BRPF3 ZNF740 TET1 CEBPG ING5 ZNF573 PGR IRF4 CSDE1 ZNF331 CHD4 KAT8 ELK1 RELB HOXA2 ZNF674 MAML3 ZNF391 NFRKB PAX6 ATF3 NR2C2 CSNK2A1 ELK3 EGR3 ZNF83 ZKSCAN1 RUNX1T1 SCML2 BRD2 EED ZFP2 BARX1 ZNF501 HDGF FOXH1 NBN RFX1 PRAME CENPT CAMTA2 CHD7 ZNF248 TEAD2 ZNF274 KLF16 PML SNAI2 JMJD1C KLF6 WDR5 ZNF623 SNAPC1 INO80 CREB3L4 ZNF618 CDC5L MEF2B NELFA MTA3 AGO2 MCRS1 SIX5 ZNF483 E2F5 ZNF837 PRKDC CDK9 IKZF2 POLR3D ZNF2 TLE3 HLTF PITX3 ZNF547 ZNF136 IKZF1 EMSY ZBTB10 SP140 ZBTB14 XCL1 ESCO2 ZNF341 PCGF1 MAFB BATF3 EWSR1 RAD51 SOX10 NFE2L2 OVOL3 BCL11B MXI1 PMEL ZNF75D PRDM10 FOXO3 SMAD4 TBP DEAF1 MCM2 BAHD1 CREBBP ATF4 EMX1 SOX9 CBX8 TBX5 ETV5 NCOR2 ZNF76 XRN2 SMARCA5 GTF2F1 PRMT5 KLF1 MAZ ZSCAN5A RFX2 JARID2 WT1 ZBTB17 E2F7 E2F3 ZMYM3 RUNX2 ZNF429 OGA CHD8 SPI1 BMAL1 GATA4 ZNF100 POU3F2 GRIP1 ZNF335 MYH11 ZNF765 PHF6 ZNF217 DAXX CD59 CEBPD COPS2 MECP2 SOX11 NIPBL ZNF585B ZBTB40 MYF5 NFE2 ELL2 ZNF287 RB1 RXRG ZNF197 ARID5B ASXL1 PAX3 PBX3 HOXA4 ZNF182 NFE2L1 ARID3A ZNF26 KDM1A TEAD1 FOSL1 BACH2 LARP7 ETV1 ZNF554 USF2 SIRT1 SMAD3 DMC1 IRAK4 ZXDC MNT RAD21 ZBTB8A SAP30 SP3 GREB1 NCOA1 SATB1 NCOR1 GATA1 SUMO1 DLX1 CRY1 LDB1 BCL6 GTF2A2 ERF ZNF24 MYOG BCAT1 DEK GLI2 GFI1B EGR2 SCRT1 LMNA ZNF281 PYGO2 ZBTB1 RCOR1 ZNF558 ATOH1 ZSCAN16 ZNF506 ZNF528 ZSCAN29 TRIM28 ZNF675 ZNF169 NKX2-1 FANCD2 TERF1 BCL11A TRAF7 RUNX3 TEAD4 PSIP1 UHRF2 ZFP64 GLIS1 BANP PRDM1 KLF15 BCLAF1 SP1 HNF4A NONO TARDBP NFIA KDM4C KDM5C SSU72 OSR2 YY1 HOXA1 GLI4 FLI1 CDCA2 HIRA ZNF486 HNF1A RBPJ USF1 MBD2 ZNF639 VEZF1 SS18 ZNF284 ZNF22 TET2 PHIP BCL3 LEO1 ZBTB33 ZSCAN22 MEF2A ADNP HMG20A KDM4A MEF2D KLF17 ZBTB2 GATA3 RUNX1 CENPC NKRF H2AX SF1 ELF1 FXR2 SMAD2 LMO2 TCF7L2 ZNF519 ZNF382 SUZ12 CTBP2 RPE ZNF138 SRSF3 MAFF CCNT2 HOXA9 DNMT3A ZNF649 ZNF362 POU5F1 ZNF121 SP7 LHX2 NCAPG2 REST HMBOX1 HBP1 STAT1 TF SOX13 IRF1 GMEB2 ZBTB48 ZNF175 MITF MAFK MORC2 TAF7 PTTG1 CBFA2T2 MECOM TFAP4 ZNF317 CHAMP1 ZNF239 ZNF692 ATF1 PRDM6 TBL1X ZC3H8 TRIM24 POLR3A ZNF441 GRHL2 PATZ1 SIX1 FEV HOXB13 RAG2 HOXC9 HEXIM1 USP49 PARP1 EP400 PGBD3 ZNF800 ZNF518A TCF12 BMI1 ZNF264 ESR1 HDAC6 FGFR1 RNF2 TTF2 ZFP28 FOXP3 BACH1 CASP8AP2 BANF1 SIRT6 NCAPH2 RFX5 XBP1 SOX2 MLLT3 SOX4 ATF7IP ZNF597 SON POU2F1 ZNF707 TTF1 THAP11 DNMT3B PPARGC1A ETV4 TASOR MIER1 POLR2B LMTK3 ARRB1 E2F1 SP4 MYNN CBX4 EGLN2 HDAC2 EOMES ZEB2 ZNF611 MEN1 EBF1 MXD3 TAF3 MAX SND1 NR2F2 FOXK2 ZNF479 CNOT3 POLR2H TFAP2C ZNF600 FUS ASCL2 CTCF ORC1 CLOCK OGT ORC2 ETV6 WWTR1 ZNF423 CHAT ICE2 DNMT1 PRDM11 MBD3 CDK12 CBX5 RBCK1 BARX2 MCM7 PAX5 NSD2 TET3 CREM PHF8 STAT5B JMJD6 TAL1 ZNF18 CTCFL AGO1 ZNF146 ZNF436 ZBTB6 ZNF563 EP300 POLR2M NRF1 ZNF610 NME2 SUPT5H HLF GATA6 EZH2 ZKSCAN8 ELF3 ZEB1 VDR NR1H2 NFIC LMO1 HOXA6 DRAP1 ZBTB7A POU2F2 ZNF324 ASH1L KDM1B CHD2 TCOF1 WRNIP1 ARID1A PDX1 ETV7 HNF1B ZNF354C MBD4 HES1 YBX1 ZNF641 CHD5 STAT2 ZNF644 DUX4 ZNF44 HDAC8 ZNF350 SMC1A ING2 ZNF260 HHEX KLF5 CDK6 BRD9 BRD1 ZSCAN20 NR2F6 FOXA2 RBBP5 ZNF792 NOTCH3 KDM4B ZNF414 ZNF793 MYOD1 RXRA TAT HES2 ZNF366 ZMIZ1 EHF SIX2 SMAD5 FOXD2 PPARG TERF2 CBX3 SFPQ BHLHE40 AUTS2 ZNF16 ZNF768 SMARCC1 CD74 ZNF75A ZNF584 HCFC1 KLF8 PRMT1 HCFC1R1 THAP1 NCAPG ZNF35 HDAC4 EZH1

Column: 41467_2025_67329_MOESM8_ESM.xlsx-Fig_2G-Fig_2G_AR_signature_expression_after_BPTF_KD
Genes (30): HMMR CDC20 STEAP2 SRD5A3 TMPRSS2 STEAP1 SCD SLC45A3 FKBP5 PA2G4 PMEPA1 SLC26A2 ZBTB10 MAF CLGN GLYATL1 RASSF3 AZGP1 FAM174B NDRG1 CENPN MAOA BPTF TPD52 NKX3-1 ACSL3 KLK2 KLK3 ELL2 SORD

Column: 41467_2025_67329_MOESM8_ESM.xlsx-Fig_4L-Unnamed_1
Genes (125): SLC30A1 USP3 ARHGEF10 MKNK2 PLPP1 MYH9 TXNDC11 DENND2B KBTBD11 TMCC1 STARD3NL KRT80 JAKMIP2 ABCC9 IL18BP MAPK8IP1 ENTREP3 RBM47 PFKFB2 SPINK5 CAP2 TMPRSS2 MTREX GNPNAT1 TRIM24 NUP93 IKBKE NDRG1 LARGE2 STEAP2 SCOC NCOR1 PPP1R15B PDK4 LCP1 SCRT1 TMEM145 AKAP9 AP1M2 DNAJB12 THBS3 ANKRD13B CDH17 BAZ2A EBAG9 FOLH1 PUDP NAP1L1 BICDL1 ELF3 KCNMA1 SCARA3 SLC45A3 PDE4D LIMD1 MYH15 ROBO1 MICAL2 SLAIN2 ARGLU1 AGTR1 PHLDA2 STPG3 MAPKAPK3 SPINDOC EHBP1 ELL2 PPFIA2 PRR13 PDSS2 LXN CASKIN2 PAPSS1 RHOF LINGO4 ANKRD30A RASSF3 CFAP69 FOSB WNT7B LIMA1 NFKBIZ SLC34A3 S100A10 APOA5 SLC47A2 TSC22D3 SPATA2 ZFP36L1 LAMC1 MAOA CELF3 TMCC3 CRKL DIXDC1 NUCKS1 YWHAE ZBTB10 PLXND1 SYNGR3 NFIB RTN2 TSEN54 LRRC8A NOTCH1 MAP2K3 PMEPA1 AR STMN4 TMEM60 IER2 ALPK3 AMIGO2 MAP4K4 WEE1 RORC CD2AP LPP NUFIP1 SEC31B KDM5C ARHGEF37 FKBP5 RPS6KC1 MRPS28

Column: 41467_2025_67329_MOESM8_ESM.xlsx-Fig_5E-Fig_5E_AR_signature_gene_expression_after_SMARCA1_KD
Genes (16): STEAP1 HMMR MAOA ZBTB10 STEAP2 TPD52 KLK2 KLK3 SCD SLC45A3 SRD5A3 RASSF3 GLYATL1 FAM174B SMARCA1 SLC26A2

Column: 41467_2025_67329_MOESM8_ESM.xlsx-Fig_5F-Fig_5F_AR_signature_gene_expression_after_SMARCA5_KD
Genes (16): SRD5A3 GLYATL1 TPD52 KLK3 SLC26A2 FAM174B SMARCA5 ZBTB10 MAOA SLC45A3 SCD HMMR KLK2 STEAP1 STEAP2 RASSF3

Column: 41467_2025_67329_MOESM8_ESM.xlsx-Fig_6A-Fig_6A_AR_signature_gene_expression
Genes (15): ACSL3 RASSF3 HMMR TPD52 NKX3-1 STEAP2 SORD PA2G4 FOXA1 SLC45A3 SRD5A3 CLGN STEAP1 ELL2 CDC20
